Paper: PMC10974701
Source: Rummagene, which extracts columns of genes from supplementary tables. Genes are given as human symbols even where the study used another organism, and not in the table's order.

Column: microorganisms-12-00488.nxml-Table_1-Unnamed_3
Genes (5): TTLL11, TTLL2, TTLL6, AGTPBP1, TTLL1
